Paper: PMC7028800
Gene lists read by software from the paper's tables and supplementary files (Rummagene). Names were converted to human gene symbols, whatever the organism studied; row order is not kept.

Column: 431_2019_Article_3468.nxml--RAS-signaling_Gene
Caption: oligoprobes (Roche NimbleGen) and amplified. Amplified material was validated and quantified using an Agilent 2**1**  Genes involved in the panel screening the samples with JMMLASXL1EZH2DNMT3AFLT3KDM6A
Genes (7): CBL, HRAS, KRAS, NF1, NF2, NRAS, PTPN11

Column: 431_2019_Article_3468.nxml--Signal_transduction
Genes (15): ARHGAP26, CSF3R, HEPACAM2, IDH1, JAK2, JAK3, MLLT11, MPL, NOTCH1, NPM1, PDGFRB, RABEP1, ROBO1, ROBO2, SETBP1

Column: 431_2019_Article_3468.nxml--Transcription_factor
Genes (9): CEBPA, ETV6, FOXN1, GATA2, RUNX1, SH2B3, TERT, TET2, TP53

Column: 431_2019_Article_3468.nxml--Epigenetic_modifier
Genes (5): ASXL1, DNMT3A, EZH2, FLT3, KDM6A
